Paper: PMC9177307
Gene lists read by software from the paper's tables and supplementary files (Rummagene). Names were converted to human gene symbols, whatever the organism studied; row order is not kept.

Column: DM2022-1844352.nxml--Genes
Caption: DNA methylation levels of ANGPTL3, ANGPTL5, and ANGPTL7 were significantly negatively correlated with age (**Table 3**)  Correlation analysis between DNA methylation of ANGPTL family members and clinical characteristicsANGPTL1ANGPTL2ANGPTL3ANGPTL4ANGPTL5ANGPTL6ANGPTL7ANGPTL8
Genes (5): ANGPTL1, ANGPTL2, ANGPTL3, ANGPTL4, ANGPTL5

Column: DM2022-1844352.nxml--Gene
Genes (8): ANGPTL1, ANGPTL2, ANGPTL3, ANGPTL4, ANGPTL5, ANGPTL6, ANGPTL7, ANGPTL8
